Paper: PMC5520704
Source: Rummagene, which extracts columns of genes from supplementary tables. Genes are given as human symbols even where the study used another organism, and not in the table's order.

Column: cddis2017179x2.xlsx-Sheet1-gene
Caption: Click here for additional data file
Genes (1022): DICER1 CIART CALML5 BRSK2 RPF2 ITPRIP ALS2CL PGM2L1 CCDC85B FBN1 POLR3E ATAD3B SELENBP1 SERPINB5 CEMIP2 IGFBP4 CFAP20DC CDC42EP1 HSPB8 NAALADL2 RNF150 DHRS3 ITPRIPL2 LYN CAVIN1 THRB SLC41A1 GBX2 FJX1 IL27RA CDH18 SOX3 ASPG RASGEF1A AGR3 RPS27 GCNT4 TNF RUVBL2 CDC25A SKP2 PODXL2 TFF1 PDIA2 COPS7A TNS3 SIK1 TGFBI ALCAM POLR1E SH3PXD2B PARD6B KATNAL1 SH3RF2 ICMT CCSER1 CXCR4 ACTG2 FHL1 DCPH1 THSD4 H3C7 HCFC2 PALM3 BTNL9 ZMAT1 LRRK2 SERPINB1 PPP3CA STYK1 SLC6A9 RIN2 EDA N4BP3 NOP2 THBD SLC45A3 SRPX TAB3 RAB20 PMEPA1 PLEKHH2 TOM1L2 CENPQ TIAM1 RASSF2 ARID5A SPTLC1 PCMTD1 TMEM52 TACC2 RBM38 PPRC1 SLC1A2 EFEMP1 STAT4 MAP6D1 NIFK PRSS23 CALCOCO1 RIMS4 S100A6 ASPNAT KLHL24 ZNF488 ADCY5 TMEM201 TGM2 GTF2IRD2B APBA1 POLQ BTG2 RBFOX2 ENTPD8 CXADR CREB3L2 MIGA1 SLC35D2 ATP10D HR SPDL1 QTRT1 MEX3A AGFG2 MYBL1 MCEE FRMD4B HIPK2 SYK GAL CCDC154 ZDHHC8 ZNF492 POGLUT1 PARP8 CNTNAP2 SYBU GLDC INHBB SMOX RRP12 CDS1 RAD51AP1 STEAP3 PPL SIAH2 FOXO4 BASP1 FYN KCNG1 TMOD2 NOLC1 GEMIN4 ATP13A3 IVNS1ABP HDAC5 JAKMIP3 KLHL13 RPL21 NPY1R LOXL1 PDLIM7 NCAM2 PFKFB3 MATK THBS1 SH2D5 KLHL15 CSGALNACT1 GPX8 NR1D2 TBX3 TMC4 ABCA7 WNT10B NTN1 GPR19 RAB31 BCAS1 SCIN FAAH2 UBE2QL1 PRAG1 PLPPR3 SAR1B DUSP2 SLC46A3 NECAB1 GHR ATP8B2 FAM222A NES SHANK3 TNRC6B TMPRSS11E FUT9 NEDD9 SH3BGRL2 SFXN2 IQSEC1 TRIM68 SYNDIG1 RPS7 GSTA4 WDR35 HMMR COL5A2 GPR160 TRIM65 PABPC4L PTBP3 LIPH HS3ST3A1 GDF15 ZNF562 GFPT2 BTC ADRA2C FEZ1 IMPA1 S100P N4BP2 SOCS4 PPP1R14B SHISA2 IER3 SETSIP DCLRE1A RHBDF2 SNRNP27 SCML1 IGSF1 STC2 PGR TRMT1 GATB FNIP2 PNRC1 TNRC6A GLRA3 HIF1A RHPN2 SLITRK6 FAM107B EHD3 NUAK1 UBE2T SLC7A11 SULF1 PLEKHN1 DCDC2 ATRNL1 PDK4 ARHGAP36 MT2A GPR180 ID1 CD36 SLC2A12 ADCY9 RAB11FIP2 SP4 FAM114A1 PCDH1 NFKBIA BIK MAB21L4 TACC1 SEC63 ANXA1 EPHA7 FOSL1 CPAMD8 TMEM135 ALAD ALDH1B1 PPARGC1B KIAA0319 SEMA6C SLC29A3 WDR3 ERBB4 HEG1 DEPTOR LRP8 CNN2 TMEM45B PTHLH BNIPL SPIRE2 HTRA1 BEND3 CTSE ABCD3 MGLL SOWAHB CORO2A PKHD1L1 RAMP3 CLDN3 LHFPL2 THEM4 FGGY PRMT5 COL4A2 RTF1 NAB2 BAMBI KIF1A CXCL12 PRRC2C FOXO3 PANK3 SYNPO2 SLC16A1 OSBPL1A PKD1L2 MBP TAF4B ME3 EPHA4 TNFSF10 SERPINA3 DNER NOTCH1 SLC25A22 LBR RGS16 CACHD1 HAP1 PLEKHA6 HS6ST1 CAPN8 PLK2 FAM43A SH2D4A IGFBP5 SGMS2 SH3PXD2A STARD13 EDA2R FHIP2A TARP NANP AXIN2 CHST15 LANCL1 ATP6AP1 OLFML2A RPS18 CAPN13 FA2H TPGS1 LCA5 ANKRD2 EFNB3 BEX4 TIPIN GLB1L2 CDH26 DGLUCY PDZK1 CLEC3A DIAPH2 GLDN DBN1 DNAH1 FBLIM1 SBK2 CLIC4 COL9A2 PRRT3 TLCD3A GALM RTN4R ANKRD22 LYSMD2 SRF VGF PIK3R3 FGFR4 SLC22A5 GPAT3 OLFM1 LRRC8B XPR1 RAP1GAP PCDH10 IL17RC UGCG PLOD3 NBPF4 ADRB1 ASIC1 ORC1 FASTKD2 BTG3 GPNMB RUNX2 SLC19A2 XKRX ZNF669 MAPK8IP1 RND3 SAMTOR ARHGAP18 CCDC83 KIAA1217 CITED4 SOX2 SMTNL2 PPP1R1C IGFBP3 TMEM150A H2BC9 KCNK5 SNAPC4 BRCC3 PRKAB2 PLK3 LIMA1 PPARA CYP1A1 MYEOV IKZF2 FSTL3 PUDP ZNF469 TENT5C SNCAIP CDCA7 DMTN RAB26 TRIM31 CEP97 DLC1 SLC25A20 SRFBP1 IER5L MYC ARC TMEM160 PHLDA2 QKI MFSD2A CPNE2 CHRD DEPDC1 PALM NLE1 SBK1 CYP24A1 LRRN1 SEMA3E MPP3 SMIM30 POLR1B ADPRH TH CTNND2 VAT1L MXD1 ANXA9 POLR1G SACK1A H4C1 AMPH TRIM5 TRIM47 IL6ST AK9 GOLGA4 CHPF FMN1 TIPARP HAUS5 RGS22 SHCBP1 TMEM170B GPR37 HERPUD2 CARD6 NDUFAF4 STAT5A IL17RB MMP16 CCNG2 PUS7 RBM15B MAPK8IP2 ASCL1 KCND1 CSPG5 NUDT7 FOS HPGD TGFBR1 KYNU CACFD1 PNPLA7 INAFM2 LONRF2 SYTL5 SMC2 TSR1 TPRG1L NATD1 GATA6 MTMR9 EPAS1 NHLRC1 KLK11 SPTLC3 ZNF485 VPS36 ECI1 FZD2 TMEM184B AGR2 MTHFD1L SULT1A1 HCK SIX2 TMEM41A SPRY1 ACSS1 ADORA1 ACCS HPDL ENPP5 USP31 ABCA12 NOS3 BTN3A1 PUM3 FAM20C DOK7 E2F7 GADD45A YPEL2 COA7 TAFA5 SKA1 PTPN21 SLC6A14 SLC35C1 OAF SNRPE TFB2M CASP4 TSC22D3 PMAIP1 ARRB1 HCN2 DOCK11 CEP126 ATP8A1 DYRK1B MR1 SPOCD1 LIF TPM2 TMPRSS2 CYP26B1 PPM1K AKR1C2 PTPRN2 HES2 CAP2 TP53INP1 IDH1 AXIN1 EMP2 ARHGEF28 NPAS2 KIF4B EPOP PPFIBP2 TRAFD1 VEPH1 MID1 PDCD11 GPD2 DSC2 NAV2 NHS ASB9 GEMIN5 HHEX NTN4 ERBB2 CLMN STUM SPCS2 KIFAP3 BRINP2 GXYLT1 TET2 NDUFAF8 SEPSECS MEX3D SLFN5 CBLB CYB5R4 AMTN RPL22L1 SNAPC1 HLA-DRB5 DUSP19 ST8SIA4 KIAA0513 SYTL4 ADAMTS19 MAPK10 GBP3 IGSF8 VCAN TMT1A ADD3 MDK GPR157 C14orf39 EEIG2 GYG2 ALKBH2 CAV1 MMP15 STOX2 METRN BMF COL4A5 PTK7 TNS4 PGLYRP2 RAP2B CCDC68 ATP7A SCN1B COL27A1 RAB27B NPR1 TPBG ZNF593 ZC2HC1A PGBD5 ADGRB1 RBM24 ZNF516 LDLRAD3 CAPN5 MEIS2 MATN3 GPR68 WEE1 L1CAM HOMER1 ENPP4 DCP2 ESPL1 DUSP7 RPL9 TNFAIP3 COL5A1 KLF5 IFNGR1 EPB41L2 MED13L KRT80 AR PLEKHO1 MGP GFOD1 MAP2 RBL2 NRP2 FGFR2 TET1 FRK LYAR ST3GAL1 MAPRE2 INHBA CLEC2D CGN ALDH1A3 NBEA TBC1D19 GABBR2 DYNC2LI1 PKP1 SPRING1 SLC17A5 KIF12 SOCS2 TSPAN12 PIF1 TLR2 ZYX THG1L TMEM178B PDCL3 KRT17 LRRFIP2 RIPOR3 ELP2 SALL4 GRHL3 DUSP4 FOXO1 CYFIP2 TLCD2 NR5A2 ZDHHC20 DIO3 CYP4F11 CHIC1 RND1 NOB1 LGR4 SYTL3 WASHC3 ABCC4 GREB1L MAB21L3 C5orf22 PITPNM1 GLO1 CCHCR1 ELF5 SYT10 MAP2K6 MINDY1 SLC29A1 SCNN1G SCNN1A KIF5C OPHN1 STS BMPER SCML2 KLHDC7A NT5DC3 MTCL1 ABHD17A MB KLF11 KRT16 KRT81 PTGER4 TBC1D22A ZC3HC1 CGNL1 KRT6A FRRS1 DHRS2 TRIM38 MYB MICAL2 SASH1 RAI14 BBC3 SIM2 RPP40 SEMA5A SLC2A6 SLC7A2 H2BC18 TPD52L1 VSIG2 RASD1 ACSL1 CLCN4 WDR43 NICOL1 DPH2 BMP7 CDKN2B MMD NXN SYT12 TMEM50B CLDN9 PLXNA4 ZIC5 FAHD2B AREG H4C15 SPRY4 GALNT14 RET PKIB E2F6 ADORA2B RNPS1 CDK18 PLCB1 MYADM TMEM164 ZNF703 CRACDL OLFML3 DPY19L1 ADAM11 MRM1 LRFN1 NAP1L2 CPEB4 BCAM TCAF1 ECEL1 KRT6B BPGM ARTN ERP27 SPOCK1 ACP3 IRX2 MRTO4 PGRMC2 ZFP36L1 CNTRL ARL3 HCAR1 NEMP1 SERPINE2 ELF3 ZNRF3 TMPRSS13 ELFN1 NUF2 PAPSS2 POP1 CABLES1 PYGO1 SGK1 S100A9 PLPP3 DDIT4 MYBBP1A RTKN REPS2 NACA2 ATP9A CACNG4 PCDH17 CMSS1 SESN3 LDLRAD4 CD101 UTRN SRM PRPF3 PFAS LOXL4 NCEH1 TMEM37 VEGFB SLC39A8 ELOVL7 SLC39A6 SYT1 DRAM1 TIMP3 EXO1 CCDC86 GCNT1 LINGO1 ARL4A ISG20L2 RBBP8NL DDAH1 FAS PRR15 CD44 NRIP1 BCO1 B3GALT5 TRMT61A DEXI P2RX2 RAB7B DDX21 PLEKHG6 URB2 YWHAH SCAMP1 BTN3A3 OSBPL7 JAK2 IL1R1 AEN FSCN1 ENDOD1 MYO1B CHD5 GRAMD1C NDC1 CHST11 DUSP5 PADI3 TMEM150C ZNF100 SMPD1 BCAR3 HMGN3 CLIP4 DUSP10 PCDH11X NPR3 TRPV6 USP36 XYLB FMNL2 NT5E YPEL3 RBP7 PELI1 PPIF KIFC3 SLC24A3 PLAUR ABCC3 ZNF837 STMN3 HDAC11 PTTG1 CALCR ARHGEF4 ANKMY2 CEP55 CABCOCO1 EGFR WBP4 LIMCH1 PTGR1 ZDHHC7 EPPK1 STX2 TGFA IGF2BP2 LSM14A ITGB6 FHL2 MICB PTER RERG FOXC1 LRRN2 CTSV FAM110B MCM10 TMPRSS3 CDC42EP2 AMER1 TBC1D5 PTP4A1 ALDH3B1 ABHD4 APAF1 RPL24 C6orf141 KLF8 CRISP3 PDE5A STK17B MAFB AVL9 NUDT15 NDC80 DMRTA1 ITPRID2 LYPD1 TGFBR2 RCL1 GNE ADAMTS9 TOX3 PUS1 CDCA5 PCSK1N SMKR1 SMAD3 ITGAM RASA3 SLC29A4 ELOVL2 TOP1MT PXDN BYSL CTSH ATOH8 GREB1 ATP11C ZNF48 TACSTD2 FN1 IWS1 RNF223 RRM2 CAB39L XRN1 PIM1 NPNT S100A10 CDK5R1 COL12A1 HEY2 EHF ALG10 ZBTB34 PLA2G4F NKAIN1 P2RY6 SLC10A7 ANK3 FAM234B SHH ARSJ H3-5 KLF4 GDPD1 TCF7L2

Column: cddis2017179x5.xlsx-Sheet1-gene
Caption: Click here for additional data file
Genes (94): CLEC2D KIF4B MBP EXO1 RPL9 C14orf39 STUM RET GATA6 CTSH PALM AMPH H4C15 TMPRSS2 OLFML2A SIK1 H3-5 GLB1L2 CGNL1 TBX3 TP53INP1 CTNND2 PGM2L1 RPS7 RPL24 SLC6A14 AMTN IGFBP5 DMTN PNRC1 NACA2 NPR3 ME3 WDR3 C6orf141 ADORA1 PCSK1N CCDC68 OLFML3 NICOL1 ARHGAP18 ABHD17A LDLRAD4 FBN1 TMEM160 LIMCH1 TMEM37 NUDT7 FOSL1 NPNT GYG2 ALDH3B1 CDKN2B INHBA SULF1 MED13L ASB9 ASCL1 BEX4 CAP2 BCAM GPR160 MAP6D1 CABLES1 CAB39L GRHL3 DHRS2 STAT4 IGF2BP2 MAP2K6 PDIA2 ZNF837 PTHLH SMTNL2 HR KLHL13 FZD2 XYLB BIK FAM110B GCNT4 SHISA2 GTF2IRD2B ADRA2C DDIT4 TMEM164 NT5E E2F6 PADI3 TPGS1 ORC1 COL4A2 PRRT3 RPS18

Column: cddis2017179x4.xlsx-Sheet1-gene
Caption: Click here for additional data file
Genes (82): ACP3 ZNF703 PNPLA7 CPAMD8 DHRS3 ZNF488 SCIN KLHL24 OPHN1 ABCC3 BTG2 ELF5 TMEM45B KRT6A VSIG2 TIAM1 ADRB1 RAB7B ACSS1 CDCA7 FUT9 INAFM2 PLEKHH2 SLFN5 TAF4B FHL1 BYSL PPIF EFEMP1 SCNN1G IER3 DOCK11 MYC CBLB NAB2 ZNF516 DOK7 HHEX PRR15 DGLUCY KLHDC7A INHBB PKP1 SOX2 TARP YPEL3 LRRFIP2 SPIRE2 PCDH17 MAB21L3 IRX2 SELENBP1 RAI14 NT5DC3 ATP8B2 CITED4 ANKRD22 CCDC83 BMPER TMEM201 RGS22 SMOX TRPV6 CDC42EP1 LINGO1 SYNDIG1 DLC1 CDK18 PGLYRP2 SLC39A8 RIN2 COL27A1 FGFR2 MMP16 RNF150 NUAK1 HCK CAPN5 KRT6B CALCOCO1 LRRK2 BCO1

Column: cddis2017179x3.xlsx-Sheet1-gene
Caption: Click here for additional data file
Genes (32): CHRD CALCR RASSF2 ALDH1A3 NPY1R HCAR1 ELF5 IGSF1 RIPOR3 IKZF2 LIPH ABCC3 ADCY5 INHBB PPM1K KIF12 ANKRD22 ACP3 CABCOCO1 BMPER DHRS3 COL27A1 DRAM1 N4BP3 ARSJ SFXN2 KRT6A CAV1 CYP26B1 FHL1 SESN3 CYP1A1
